Source: Rummagene, which extracts columns of genes from supplementary tables. Genes are given as human symbols even where the study used another organism, and not in the table's order.

Genes (9): SRC, HLA-B, FECH, MAPK1, HLA-A, FLG, PDE4B, MAPKAPK2, QPRT
Column: main.nxml--Target
Caption: interacting with many proteins with high probability. Therefore, we excluded gefitinib from our study. **Table 2**  Top 10 predicted targets of sorafenibPDE4BSRCHLA-BHLA-AMAPK1MAPKAPK2QPRTFLGFECHPKCη

Paper: PMC9403029
